Paper: PMC4432922
Source: Rummagene, which extracts columns of genes from supplementary tables. Genes are given as human symbols even where the study used another organism, and not in the table's order.

Column: ijmm-35-06-1483.nxml--Gene
Caption: proteins result in a diverse range of both recessive and dominant genetic skeletal dysplasias (**Table I**)  Human genetic skeletal diseases result from qualitative (anti-morphic) defects in cartilage structural proteinsCOMPMATN3COL9A1COL9A2COL9A3COL2A1COL11A1COL11A2COL10A1ACAN
Genes (5): ACAN, COL10A1, COL2A1, COMP, MATN3
